Source: Rummagene, which extracts columns of genes from supplementary tables. Genes are given as human symbols even where the study used another organism, and not in the table's order.

Genes (145): ABCC3 ADCY5 ALPK3 AMER2 AMZ2 ANXA10 ANXA6 ARF5 ARF6 ARHGEF6 ARK2C ARL5A ASCC3 ATL3 ATP2A1 ATP2B4 ATP7B B4GALT5 BAD BCOR BEST4 BIN1 BMI1 CACNB2 CCL4 CDC6 CENPE CHMP4A CLK1 CNGA4 CNNM2 CORO2A CPNE3 CREM CROCC CTSO CXXC4 DBT DGKB DGKH DHRS9 DHX9 DLG2 DLX1 DMRT3 DNM3 DOCK8 DPM3 DTX3L DUSP2 DUT E2F3 EIF2AK3 ELAC2 EMX1 EOMES EPHA4 ERAP2 ERBB4 ERCC2 ERCC3 ERCC6 FIGLA FKBP14 FOS GABRA3 GHRL GJC3 GPNMB GRIN2B GRP GTF2B HCFC1 HCRTR2 HOMER2 HSF2 IKZF3 IKZF4 IQGAP2 ITPR2 KCNA10 KCND2 KCNJ1 KCNJ15 KCNJ2 KCNQ3 KCNS2 KIF21A LIMD1 MAK MAP2K2 MAP6D1 MEF2D MFGE8 MIF4GD MYSM1 NMUR1 NT5DC3 OGFOD3 OPRD1 PCK1 PELI3 PEX5L PFDN1 PIGW PLEKHA5 PLPP4 PPP1R12B PRDM1 PRDM5 PRR5L PSD2 PSTPIP1 PTBP3 PTH RAB11FIP5 RAC2 RASGRP3 RBX1 RFC4 RNF187 RPS6KA4 SELP SFMBT2 SLC12A8 SLC24A4 SLC25A10 SLC26A2 SLC4A5 SLC4A8 SLC7A2 SLC7A7 SLC7A8 SLC9A4 SMARCE1 SPRED1 SRP19 SS18L1 SSH3 THBS1 TSC2 TWF1 USP47 ZACN ZMYND8
Column: 12864_2024_10508_MOESM4_ESM.xlsx-Sheet1-Unnamed_107

Genes (145): ABCB8 ADCY7 AMER3 AMHR2 ANGEL1 ANO9 ANXA11 ANXA7 ARF6 ARHGEF7 ARL1 ARL5B ASNS ATM ATP2A3 ATP2C1 ATP8A1 B4GALT6 BCAR3 BCR BLM BLNK BMP10 BSND CACNB4 CCL5 CDK5RAP2 CFTR CHMP4B CLK2 CNNM4 CORO2B CRX CRYBG3 CSRP1 CTSS CXXC5 DDX23 DEFB136 DGKG DGKI DIO2 DLG3 DLX1 DLX2 DMRTA1 DOCK9 DOLPP1 DUS2 DUSP22 E2F4 EED EEF2 EIF2AK4 EMX2 ENDOU EPAS1 ERCC6L ESCO1 ETS2 EXT1 FIGN FKBP2 FLI1 FOSL1 G3BP1 GABRA4 GHSR GJD2 GREM1 GRIN3A GTF2F1 HBEGF HCLS1 HSH2D IKZF3 IRF1 ISL1 ITGB1 KCNA1 KCNA2 KCND3 KCNJ16 KCNJ2 KCNJ3 KCNQ5 KIF21B LMCD1 MAP2K2 MAP9 MAPK8IP1 MFNG MIXL1 MMP24 NLN NMUR2 NT5E P3H1 PCK2 PEX1 PIAS1 PICALM PIK3R1 PLA2G4A PLEKHA8 PLPP5 PPP1R14A PRDM16 PRDM6 PSD3 PSMD1 PTPRD PUM1 QRFP RAB29 RACK1 RELA RFC5 RGS1 RNF170 RNF19B RPS6KA5 RXFP3 SERPINC1 SIRT1 SLC12A9 SLC24A5 SLC25A11 SLC4A2 SLC4A7 SLC5A2 SLC7A3 SLC7A8 SLC7A9 SLC9A6 SOAT1 SPRY2 SRPRA SS18L2 STYX THBS2 USP48 VCP VEPH1 ZRANB1
Column: 12864_2024_10508_MOESM4_ESM.xlsx-Sheet1-Unnamed_108

Genes (144): ADCY8 AMHR2 ANGEL2 ANXA13 ANXA6 ANXA8 APOA2 ARHGEF9 ARL1 ARL11 ARL6 ASIC3 ASS1 ATP10A ATP2B1 ATP2C2 ATP8B1 B4GALT7 BCAS3 BFAR BLMH BLZF1 BMP15 C2CD2L CACNG1 CCNB1 CDK9 CHD1 CHMP4C CMPK1 CNR1 COTL1 CSF1R CSRNP1 CSRP2 CYGB CYLD DENND1A DGKK DHH DLAT DLG4 DLX2 DLX3 DMRTA2 DUSP3 DUT E2F5 ECT2L EEFSEC EGF EN1 ENOPH1 EPHA1 ERCC6L2 ERF ESR1 ETV6 F11R FIGNL1 FKBP3 FOS FOSL2 GABRA6 GIP GJD4 GREM2 H1-8 HCN1 HDAC1 HGF HLTF HSPA8 IRF1 IRF2 JMY JUN KCNA10 KCNA3 KCNE1 KCNIP2 KCNJ2 KCNJ4 KCNQ1 KCNS3 KIF2A LMO2 LTB4R2 MAP2K3 MAPK8IP3 MAPRE1 MGAT3 MKKS MSN NOD2 NPEPL1 NT5M P3H2 PEX12 PHYKPL PIAS2 PIH1D2 PLA2G4E PLEKHF1 PLPP7 PPIB PPP1R14B PRDM2 PRDM7 PTPRN PUM2 RAB3GAP1 RALA RCSD1 RGCC RGS10 RIPK1 RNF139 RNF180 RNF2 RPS6KA6 S1PR2 SERPINE2 SLC13A1 SLC26A2 SLC4A8 SLC4A9 SLC5A3 SLC7A5 SLC7A9 SLC9A1 SLC9A7 SLCO1B3 SMARCA4 SPHK1 SPRY4 SSBP3 TAB1 THBS3 TIMM50 USP49 VIL1 VRK3 ZRANB3
Column: 12864_2024_10508_MOESM4_ESM.xlsx-Sheet1-Unnamed_109

Genes (142): ADGRE1 AKAP5 ANPEP ANXA13 ANXA2 ANXA9 AOX1 ARL1 ARL11 ARL13A ARL8B ATAD2 ATG2A ATP10B ATP2B2 ATP4A ATP8B2 BARD1 BCCIP BIRC6 BLOC1S6 BMP2 BMPR2 CACHD1 CACNG2 CCR2 CDT1 CHD1L CHRAC1 CHRNA2 CMPK2 COX6A1 CPEB3 CSK CSRNP3 CSRP3 CYLD DGKA DGKZ DLD DLK1 DLX3 DLX4 DMRTB1 DNAJA3 DVL2 E2F6 EEF1B2 EEF2 EFL1 EGFR EN2 ENPP1 EPHA2 ERG ERI1 ESR2 EVL FAP FKBP5 FOSL1 FOXA2 GABRB1 GBP1 GKN1 GLRA1 GRP HCN2 HDAC2 IAPP ICE1 IRF2 IRF4 JUP KCNA2 KCNA4 KCNE2 KCNJ10 KCNJ3 KCNJ5 KCNMA1 KCNV1 KIF16B KIF2B LMO3 MACROH2A1 MAP2K4 MAPT MAVS MGAT4C MLX MYH9 NLRP6 NPEPPS OCRL P4HA1 PEX6 PIAS4 PISD PKN2 PLEKHF2 PLPPR4 PNPLA3 PPIC PPP1R14C PRDM5 PRDM8 PUM3 RAB3GAP2 RAD18 RECQL REEP1 RGS12 RHOH RNF183 RNF217 RPA2 RPS3 SCIN SFRP1 SIK1 SLC13A2 SLC4A11 SLC5A12 SLC5A5 SLC7A8 SLC9A2 SLC9A9 SLCO1B3 SLCO1C1 SMARCA5 SPTLC1 STAP1 SUB1 TACR3 THBS4 TMEM147 TNS2 USP50 VDAC1 VILL ZZEF1
Column: 12864_2024_10508_MOESM4_ESM.xlsx-Sheet1-Unnamed_110

Genes (141): ADGRE3 ANXA2 ANXA4 AOAH ARL13A ARL13B ARL9 ARPP19 ATAD2B ATG9A ATP10D ATP2B3 ATP6V1A ATP8B3 BAZ1B BCR BLK BMP1 BMP3 BNIP3 CACNA1A CACNG3 CADM4 CCRL2 CDX4 CHD2 CHRNA3 CHUK COASY CPEB4 CSNK1A1 CTBP2 CTNNA1 CTNS CYP11A1 DESI1 DGKG DLX4 DMBX1 DMGDH DMTF1 DNAH7 DNAJC3 DOLK E2F7 EEF2 EEFSEC EFTUD2 EGF ELMOD1 ENO1 ENPP2 EPHA3 ERI3 ESR1 ESRRB EZR FBLN5 FOSL2 FOXB1 FUOM GABRB2 GBP2 GLRA2 GMFB HBEGF HCFC1 HCN3 HDAC3 INSC IRF4 IRF5 KAT2A KCNA3 KCNA5 KCNE3 KCNJ13 KCNJ4 KCNJ6 KCNV2 KIF18A KIF2C LANCL2 LMO4 LONP2 MAP2K5 MARK4 MECP2 MGAT4D MLXIPL NDRG1 NMBR NPFFR1 NRDC P4HA2 PALD1 PHB2 PJA1 PKN3 PLPPR5 PODN POLB PPID PPP1R14D PRMT3 PROX1 PURB PXDC1 RAB3IL1 RABGAP1 RALA REEP2 RGS2 RNF187 RNF220 RPTOR RRAGA RSF1 RUVBL2 SHROOM1 SLC13A3 SLC4A2 SLC5A2 SLC5A6 SLC7A9 SLC9A4 SLC9B2 SLCO1C1 SLCO2B1 SLIT1 SNCA SPTLC2 STK11 SUPT3H TLR2 UBASH3B UNG USP51 UTS2R VPS13B ZZZ3
Column: 12864_2024_10508_MOESM4_ESM.xlsx-Sheet1-Unnamed_111

Genes (137): ABRAXAS1 ADGRL4 ANXA6 AOC1 APAF1 ARL13B ARL14 ARRB1 ASCC3 ATAD5 ATP11B ATP2B4 ATP6V1B1 ATP8B4 BCAT1 BIN1 BLMH BMP4 BMPR1A BOD1 CACNA1C CACNG4 CD2 CDKN1B CEBPA CHD5 CHRNB2 CISD2 COQ8A CRB2 CSNK1D CTCF CTNNA3 CYP1A1 DCK DESI2 DLC1 DMBX1 DMRT1 DNAJC10 DNER DNM1 DNMT3A DSTYK E4F1 EFL1 EIF2B1 EIF4A2 ELMO2 ELMOD2 ENPP3 EOMES EPHA4 ESR2 ESRRG ESYT1 EXO1 F11R FBXO4 FOXA2 FOXB2 GABRB3 GCH1 GLRA3 GPHB5 HCN4 HDAC1 HDAC4 HGF IPPK IRF5 IRF6 KAT2B KCNA4 KCNA6 KCNE4 KCNJ5 KCNJ8 KCNK17 KIF3A KLHL2 LAPTM4B MAP2K6 MAST1 MCM3 MEN1 MGAT5 MMS19 NECTIN1 NPFFR2 NUDT16 OPRD1 P4HA3 PDE10A PIAS3 PJA2 PLCE1 POLL PON1 PORCN PPIE PPP1R1A PRMT5 PURB QKI RABGEF1 RACGAP1 RALB RGS4 RNF19B RNF25 RNF43 RTN4 RUVBL1 SH3BP5 SHROOM2 SLC15A1 SLC4A9 SLC5A3 SLC5A7 SLC9A6 SLC9C1 SLCO1A2 SLCO2B1 SLIT2 SNRK SPIN1 SPTLC3 STRADA SUPT7L SUPV3L1 TNFAIP6 TSPO2 UBLCP1 USP53 VPS36 XPO5
Column: 12864_2024_10508_MOESM4_ESM.xlsx-Sheet1-Unnamed_112

Genes (139): ADGRV1 ANKRD13B ANXA7 AOC2 AOX1 APAF1 APEX2 ARL14 ARL15 ASAP1 ASNS ATL1 ATP11C ATP2C1 ATP6V1B2 ATP9B BCDIN3D BIRC6 BMP1 BMP5 BNIP3 BOD1L1 CACNA1D CACNG5 CD22 CDC25B CEBPB CHD6 CITED1 CLCA2 CPNE3 CRYAB CSNK1G1 CTCFL CTNNAL1 CYP24A1 DHH DMC1 DMRT2 DNM1L DOCK4 DPYD DRAP1 DSC1 DYRK1A EBF1 EFTUD2 EIF2B2 EIF5B ELMOD3 ELP2 ENPP6 EPAS1 EPHA5 ESRRG EXOG FADD FBXL19 FECH FOXB1 FOXC1 GABRD GEM GPI HDAC3 HDAC5 HSP90B1 HTR3A IAPP IQGAP1 IRF6 IRX3 KAT5 KCNA5 KCNAB1 KCNE5 KCNJ6 KCNJ9 KCNK4 KIF3B LASP1 LDLRAP1 MAP3K11 MAST2 MCM4 MFSD12 MGAT5B MLPH MTDH NALF2 NECTIN3 NPR1 OMA1 PAM PDE11A PIN1 PML POU4F1 PP2D1 PPCDC PPIF PPP1R1C PRDX6 PRMT6 PTK2B RALBP1 RALGPS1 RARA RAVER2 RB1 RELA RGS6 RLBP1 RNF2 RNF26 RPGRIP1L RXFP3 SCN5A SHPRH SHROOM3 SLC15A2 SLC5A5 SLC5A8 SLC9A7 SLCO1B3 SLIT3 SOCS3 SPHK1 SPIN3 SPTSSA STRADB TADA1 TNXB TPCN1 TSPO2 TWNK USP54 WDR45 ZNF593
Column: 12864_2024_10508_MOESM4_ESM.xlsx-Sheet1-Unnamed_113

Genes (139): ADH4 ANXA8 AOX1 APLF ARL15 ARL2 ASAP2 ASS1 ATL2 ATP12A ATP2C2 ATP7A ATR BCKDK BMI1 BMP2K BMP6 BNIP3L BORA BRCC3 CACNA1E CALHM3 CD226 CEBPD CHD7 CLN6 CNGA4 CRLS1 CSNK1G2 CTBP2 CTDSP1 CTNNB1 CTTN CYP26A1 DMRT1 DMRT3 DNPEP DOK2 DRGX DROSHA DSG2 DUS2 DYRK1B EBF2 EIF2B3 EIF4A2 EMP2 ENPP1 ENPP7 EPGN EPHA6 ERF ERG ETS1 EXOSC10 FAF1 FBXO11 FGFR1 FOXB2 FOXD1 GABRA1 GABRE GLRB GNA13 GPNMB HDAC4 HDAC6 HTR3B IRS1 IRX3 IRX6 KAT6B KCNA6 KCNAB2 KCNF1 KCNJ8 KCNK1 KCNK7 KIF3C LCK LCP1 LRRC38 MAP3K13 MCM6 MFSD12 MID1 MTAP MYH9 MYOCD NEXN NHERF2 NPR2 PAPLN PCTP PDE1A PFKL PPA2 PPIH PPIL1 PPIL2 PPP1R2 PREB PRMT8 PTGES2 QPCT RALGPS2 RANBP17 RBFOX1 RBX1 RELA RGS7 RNF217 RNF38 RORC RPS6KC1 RSPO1 S1PR2 SHPRH SHROOM4 SLC10A6 SLC15A3 SLC5A6 SLC5A9 SLC9C1 SLCO1C1 SMAD4 SMARCA1 SOCS5 SPIN4 SPTSSB SRPK2 TADA2A TAL1 TPCN2 TWSG1 USP7 WIPI1 ZNF598 ZNFX1
Column: 12864_2024_10508_MOESM4_ESM.xlsx-Sheet1-Unnamed_114

Genes (136): ABCB8 ADHFE1 ANXA9 APOA1 APOBEC1 ARL2 ARL3 ATAD2 ATL3 ATP13A1 ATP1B1 ATP4A ATP7B ATRX BCOR BMP2 BMP7 BMPR1A BNIPL BRCA1 BRD2 CACNA1F CATSPER1 CD244 CEBPG CHD9 CLOCK CRYBG3 CSNK1G3 CTDP1 CUX1 CXCR4 CYP27A1 DMRT2 DMRTA1 DPEP1 DPYSL2 DSG3 DUS2 DUS4L DUSP12 DYRK2 DYSF EBF3 EIF2B4 EIF5B ENPP2 EPHA1 EPHA7 EPHX2 EPO ERG ESR1 ETS2 FAN1 FBXO39 FGFR2 FHOD1 FOXC1 FOXD2 GABRA2 GABRA5 GABRG1 GNA14 GREM1 GRIA1 HDAC7 HVCN1 IRX6 ISL1 ITSN1 KAT8 KCNAB1 KCNB1 KCNG1 KCNJ9 KCNK10 KCNN1 KIF4A LIMCH1 LRRC3C MAP3K14 MAP3K5 MID2 MLH1 MYOD1 NAMPT NANOG NFASC NPR3 PAPPA PDE1C PFKM PLSCR1 PPEF1 PPP1R8 PPP3CA PRKCH PRKN PRMT9 PTGES3 PTGIS RANGAP1 RAP1GDS1 RBFOX2 RELA RGS8 RNF220 RNF41 RORC RS1 RSPO3 SALL1 SAT1 SLC10A6 SLC13A5 SLC15A4 SLC5A7 SLC67A1 SLC6A1 SLCO2A1 SMARCA4 SMOC1 SNAP25 SOCS6 SP1 SPTAN1 SPTY2D1 STK11 TACR3 TADA2B TAF1 TCL1A USP8 VCAN WIPI2
Column: 12864_2024_10508_MOESM4_ESM.xlsx-Sheet1-Unnamed_115

Genes (137): ADI1 AOAH APAF1 APOBEC2 APOD ARL3 ARL4A ASIC3 ATAD2B ATM ATP13A3 ATP1B3 ATP6V1A ATP8A1 AURKB BCR BMP2K BMP8A BMPR1B BOLL BRCA2 CACNA1I CATSPER2 CBX2 CD276 CENPA CLPB CLPX CSF1R CSNK2A2 CTNNA1 CUX2 DAAM1 DMRT3 DMRTA2 DPP10 DSCAM DSG4 DUSP18 DYRK3 E2F3 EBF4 ECI2 EGLN3 EIF2B5 ENPP1 ENPP3 EPHA4 EPHB1 EPM2A ERBB3 ESR1 ESR2 ETV1 FANCM FBXO40 FIBIN FKBP8 FOXD1 FOXD3 GABRA3 GABRG2 GNA15 GREM2 GRIA2 GRIK5 HDGF HESX1 ISL1 ITGAV ITSN2 JUN KCNAB2 KCNB2 KCNG2 KCNK1 KCNK12 KCNQ4 KDM1A KIF5A LMOD2 LPIN1 MAP3K15 MAPK14 MORC2 MTUS2 NCOA1 NCSTN NINJ1 NQO2 OGT PAPPA2 PDE2A PFKP PKD2 PPEF2 PPP3R1 PRDX3 PRELID1 PRPF19 PTS PUS1 RAB11FIP1 RAP1A RAPGEF1 RBM15 RGS9 RIOX1 RIPK1 RNF25 RNF43 RTP1 RUBCN SALL1 SATB1 SIRT1 SLC13A5 SLC15A5 SLC16A10 SLC25A5 SLC5A8 SLC6A11 SLC9D1 SLCO2B1 SMARCA5 SOAT1 SOCS7 SPTB SRCAP STK26 TAF9 TCL1B TERF2 USP9X UTS2R VEGFA ZFYVE1
Column: 12864_2024_10508_MOESM4_ESM.xlsx-Sheet1-Unnamed_116

Genes (136): ADIPOQ AOC1 APEX2 APTX ARAF ARL4A ARL4C ATAD5 ATP10A ATP13A5 ATP1A3 ATP2A3 ATP6V1B1 ATP8B1 AXL BFAR BMP8B BMPR1A BMPR2 BORCS6 BRD4 CACNA1S CATSPER3 CBX4 CD4 CENPC CLPX CNOT9 CSK CTNNA3 DAAM2 DACH1 DAPK1 DMRTA1 DMRTB1 DPP4 DST DUSP1 DYRK4 E2F4 EEA1 EGR1 EHHADH ELMO1 ENPP2 ENPP5 EPHB2 ERBB4 ERCC4 ERRFI1 ESR2 ESRRG ETV2 FARS2 FICD FN1 FNTB FOXD2 FOXE1 GABRA4 GABRG3 GNAI1 GRIA3 GRIN2C GRP HES1 HMGN1 ITPR1 JAG1 JUN KCNB1 KCNC1 KCNG3 KCNK10 KCNK13 KCNS1 KDM3A KIF5B KLF10 LCK LPIN3 MAP3K20 MORC3 NAV3 NCOA2 NDC1 NPNT NUP153 PARP1 PDE3A PDLIM4 PEPD PHYH PPM1A PPWD1 PRELID3A PRKAG2 RAB11FIP2 RABGEF1 RAP1GAP RAPGEF2 RBM24 RIN2 RNASET2 RNF26 RNF6 RNMT RPA2 RPUSD2 RTP2 RUBCNL SATB1 SCN10A SIRT2 SKIL SLC16A10 SLC16A11 SLC16A2 SLC5A9 SLC6A12 SLCO3A1 SLF1 SMARCAD1 SOST SPDYA SPTBN5 STAT1 STK3 TDRD3 TGFA TGM2 TMEM175 USPL1 VIT VPS4A ZFYVE16
Column: 12864_2024_10508_MOESM4_ESM.xlsx-Sheet1-Unnamed_117

Genes (136): ADK AOC2 APIP ARAP1 ARF3 ARL4C ARL4D ATL1 ATP10B ATP1A1 ATP2B4 ATP6V1B2 ATP8B2 BBS10 BIRC6 BMPR1A BMPR1B BMX BRAF BRMS1L CACNA1G CACNA2D1 CBX8 CCDC51 CD40LG CENPW CORO1A CSNK1A1 CTNNAL1 DACH2 DAG1 DAPK2 DDX1 DMRTA2 DMTF1 DPP6 DUSP10 DYSF E2F5 EEF2K EGR3 ELMOD1 ENOX1 ENPP3 ENTHD1 ENTPD1 EPHB3 EPS8L1 EREG ERI1 ESR1 ESRRB ETS1 ETV3 FARSB FLT4 FOXA2 FOXD3 FOXE3 GABRA6 GABRP GATA2 GNAI3 GRIA4 GRIN3B HBEGF HES6 HMGN2 ITPR2 JUP KCNB2 KCNC2 KCNG4 KCNK12 KCNK15 KCNS2 KDM4C KIF5C KLF10 KLF13 LPXN MAP3K21 METTL25B MORC4 NCOA3 NDC80 NDE1 NPTN NUP214 PARP11 PDE3B PHEX PLOD1 PPM1B PPP1R3D PRKAR1A PRLHR RAB11FIP3 RAD18 RAPGEF3 RAPGEF4 RBM25 RIN3 RNF38 RNFT1 RNPS1 RPUSD3 RRAGA RTP4 RUFY4 SCN11A SIRT4 SKIL SLC10A6 SLC16A11 SLC16A13 SLC16A7 SLC6A1 SLC6A13 SLCO4A1 SMAD2 SMAD5 SMARCAL1 SPRED1 STK4 SUPT6H SUV39H2 SVIL TGFB1I1 TMEM38A TOM1L1 VCPIP1 YEATS4 YKT6 ZFYVE19 ZNF207
Column: 12864_2024_10508_MOESM4_ESM.xlsx-Sheet1-Unnamed_118

Genes (136): ADNP AOX1 APLP1 APLP2 ARAP2 ARF4 ARL4D ARL5A ATL2 ATP10D ATP1A2 ATP7A ATP8B3 AVP BBS12 BLK BMPR1B BMPR2 BRAF BRAP BRSK2 CACNA2D2 CD58 CDH17 CERS3 CHD8 CPOX CSNK1D CTSK CYP2R1 DAPK3 DBN1 DBX1 DDX10 DMRTB1 DNMT1 DPP8 DUSP16 E2F6 EDEM2 EGFR EHF ELMOD2 ENOX2 ENPP5 ENTPD7 EPB41 EPHB4 EPS8L2 ERI3 ESRRG ETAA1 ETS2 ETV4 EXOC2 FMR1 FOXE1 FOXF1 FTO FUT8 GABRB1 GABRQ GATA3 GNAL GRID1 GRIK5 HEY1 HGF HMGN3 IFNE ITPR3 KCNA1 KCNC1 KCNC3 KCNH1 KCNK13 KCNK2 KIF6 KLF13 KLF15 KLF4 LRRC2 LRRK2 MAK MAP3K3 MSH2 NCOA7 NDEL1 NEFL NRCAM NUP58 PARP14 PDE4B PITRM1 PLOD2 PPM1H PPP6R1 PRKAR1B PRLR RAB11FIP4 RAPGEF4 RAPGEF6 RBM38 RBX1 RNF41 RP2 RPS3 RTN4 RYK SAP30L SCN1A SETBP1 SH3RF1 SIRT7 SLC16A13 SLC16A3 SLC17A8 SLC22A6 SLC6A11 SLC6A15 SLCO5A1 SMAD3 SMC3 SNAI1 SPRY2 SUCLA2 SUZ12 SYNE2 THAP4 THBS1 THRAP3 TMEM38B TRIB1 YOD1 ZDHHC1 ZFYVE26
Column: 12864_2024_10508_MOESM4_ESM.xlsx-Sheet1-Unnamed_119

Genes (134): ADO APOA4 ARAP3 ARF5 ARL5A ARL5B ATL3 ATP11B ATP1A3 ATP2A1 ATP7B ATP8B4 AZIN1 BCKDK BMP2K BMPR2 BOD1 BRAP BRCA1 BTK CACNA2D3 CD81 CERS4 CFTR CPQ CSNK1G1 CTSS CYP39A1 DBNL DBX2 DCAKD DDX11 DMTF1 DNMT3A DUSP2 E2F7 ECE1 EDEM3 EIF2AK1 ELF1 ELMOD3 ENTPD1 EPDR1 EPHB6 ERCC3 ESD ETS1 ETV1 ETV5 EVI5 EZR FARP1 FOXE3 FOXF2 FOXP2 FTSJ1 FYN GABRB2 GABRR1 GATA4 GNAO1 GRID2 HDGFL2 HEY2 HMGN5 IAPP IFNG KCNA10 KCNC2 KCNC4 KCNH2 KCNJ10 KCNK15 KCNK3 KIF7 KLF15 KLF4 KLF5 KLHDC1 MAML1 MAP1B MAP3K4 MYO19 NCOR1 NDRG1 NMD3 NRG1 OPRK1 PARP16 PDE4D PDP2 PMPCB PPM1J PPP1R3A PRKAR2A PRNP RAB11FIP5 RAPGEF5 RASGRP3 RBMS1 RC3H1 RNF43 RUNDC1 S1PR1 SBF2 SCN1B SCN2B SCN5A SDS SETD1A SH3RF2 SH3YL1 SLC16A3 SLC17A6 SLC18A1 SLC22A8 SLC6A12 SLC6A2 SLCO6A1 SMAD5 SMARCE1 SMC6 SNAI2 SPRY4 SUCLG2 SYNE3 TAF7 THBS2 TOX2 TPI1 WNT11 ZC3H12A ZDHHC12 ZFYVE28
Column: 12864_2024_10508_MOESM4_ESM.xlsx-Sheet1-Unnamed_120

Genes (132): ADPRH APOBEC1 ARF3 ARF6 ARL5B ARL6 ATG2A ATM ATP11C ATP2A3 ATP8A1 ATP9B BAD BLK BMPR1A BOD1L1 BRCA1 BRCA2 BSPH1 BTC CACNA2D4 CD9 CERS5 CHP1 CNGA4 CREB3L3 CSNK1G2 CTTN DCAF6 DCLK1 DCTN1 DDX18 DNMT3A DRAP1 DUSP22 E4F1 ECEL1 EDIL3 EIF2AK2 ELF3 ENTPD7 EPN2 EPS8L1 EPX ERBB2 ETS2 ETV2 ETV6 EXD1 FAF1 FAM20A FBXO5 FHIT FOXF1 FOXI1 FOXP3 FTSJ3 FZD1 GABRB3 GATA5 GLRA1 GNAS GRIK1 HHEX HNF1A ING3 KCNA2 KCNC3 KCND1 KCNH3 KCNJ13 KCNK2 KCNK5 KIFC1 KLF4 KLF5 KLHDC10 LDB1 LPAR4 MAML2 MAP1S MAP3K7 MYO1E NEIL2 NEUROD1 NHERF2 NMNAT2 NTNG1 OPRM1 PARP4 PDE5A PGP PPM1L PPP1R3B PRKAR2B PRPF8 PTGES RAB29 RAPGEF6 RASSF5 RBMS2 RC3H2 RNF6 SCN3A SDCBP SDSL SEC23A SETD2 SH3RF3 SHPRH SLC10A6 SLC17A6 SLC18A2 SLC1A5 SLC27A1 SLC6A13 SLC6A20 SMAD6 SMUG1 SNAI1 SOAT1 SOX13 STAP1 TBL1XR1 TDG THBS3 TLN1 TOX3 TSPO2 YWHAB ZDHHC13 ZRANB1
Column: 12864_2024_10508_MOESM4_ESM.xlsx-Sheet1-Unnamed_121

Genes (136): ADPRM APEX2 APP ARF4 ARG1 ARL1 ARL6 ARL8B ASIC3 ATP10A ATP12A ATP13A2 ATP2B1 ATP8B1 ATR BAG3 BLM BMPR1B BRCA2 BRCC3 BTBD3 BTC BTK BYSL CACNB1 CDC42 CDC50A CERS6 CHRNA1 CLXN CRYAB CSNK1G3 CXADR DCLK2 DCTN2 DDX1 DDX20 DRAP1 DRGX DUSP3 EBF1 ECM2 EIF2AK3 EIF3F ELF4 EPS8L2 ERBB3 ERCC3 ERLIN2 ERO1A ETV1 ETV3 EVX1 EXD2 FAM47E FBXO8 FIGN FOXF2 FOXI2 FXR1 FZD2 GABRD GATA6 GEN1 GLRA2 GNAT3 GRIK2 GRIK5 HIF1A HNRNPU IFNE ING5 KCNA3 KCNC4 KCND2 KCNH5 KCNK3 KCNK6 KCNN1 KLC3 KLF5 KLF6 KLHL15 LEF1 MAML3 MAP3K8 MAPKAP1 MARCKS MYO9B NFE2L2 NIN NOLC1 NUMB PANK3 PARP8 PDE6A PPM1D PPP1CC PPP1R3C PRKRIP1 PSMD14 PTH1R RAB3GAP1 RAPGEFL1 RBMS3 RBSN RCHY1 RNFT1 SACK1B SCN3B SDCBP2 SEC23B SETD3 SFRP1 SGPL1 SIAH1 SLC13A5 SLC19A1 SLC1A5 SLC23A3 SLC67A1 SLC6A14 SLC6A3 SMAD7 SNAI2 SNX3 SOX30 SPHK1 SPO11 STK11 TDRD3 THBS4 THG1L TLN2 TRIM13 ZDHHC14
Column: 12864_2024_10508_MOESM4_ESM.xlsx-Sheet1-Unnamed_122

Genes (134): ADRA2A APIP APTX ARF5 ARG2 ARL11 ARL8B ARL9 ATP10B ATP13A1 ATP2B2 ATP8B2 ATRX AVIL BAG4 BMP2K BMPR2 BRD4 BTK BTRC CAB39 CACNB2 CAPN10 CCNA2 CDC42EP2 CFAP53 CHRNA10 CRYL1 CSNK2A2 CXCL12 DCLK3 DCX DDX21 DDX54 DRGX DUS2 DVL2 EBF2 EFCAB11 EFEMP2 EIF2AK4 EIF3H ELK3 ERBB4 ESR1 ETFA ETV2 ETV4 EVI5 EVX2 EXO1 FBLN1 FETUB FHIT FIGNL1 FOXI1 FOXI3 FZD3 GABRE GADD45A GATAD2B GLRA3 GNB1 GRIK3 HELB HIF1AN HP1BP3 IFNG KCNA4 KCND1 KCND3 KCNH6 KCNIP2 KCNK5 KCNK9 KDM4A KLF6 KLF7 KLHL25 LMO2 MAP3K9 MARK1 MCOLN1 MECP2 MFSD12 MICAL3 NAV2 NHERF1 NHLH2 NPM1 NUMA1 OLFM4 PCSK5 PDE6C PIGA PPM1E PPP1R3E PPP2CA PSMD7 PSMF1 PTH2R RAB3GAP2 RASGEF1A RBPMS RCC2 RFWD3 SACK1C SCN4A SESTD1 SETD4 SGSM1 SH3RF1 SIAH2 SLC1A1 SLC23A3 SLC25A10 SLC25A5 SLC34A1 SLC6A15 SLC6A4 SMC6 SOX13 SP2 SPTBN4 SPTLC1 SRCAP STRADA TBXAS1 THAP7 TKT TMEM201 TMEM41B TRIM14 ZDHHC15
Column: 12864_2024_10508_MOESM4_ESM.xlsx-Sheet1-Unnamed_123

Genes (135): ADRB2 APLP2 AR ARF6 ARHGDIB ARL13A ARL9 ASCC3 ATP10D ATP13A3 ATP2B3 ATP8B3 AURKB BCAR3 BMPR1A BRSK2 BTRC C1QB CACNB4 CACUL1 CASP7 CCNO CDH17 CGGBP1 CHRNA5 COMMD1 CSF1 CYP4V2 DAB2IP DAPK1 DCTPP1 DDX24 DDX3X DEDD2 DUS2 E2F3 EBF3 EEF2 EFCAB14 ELL2 ELSPBP1 ENDOU EPHA1 ESR2 ETFDH ETV3 ETV5 EXOG FAM20C FARP1 FBXW7 FERD3L FGD1 FIGN FITM1 FOXI2 FOXJ1 FZD7 GABRG1 GBP1 GCH1 GPN1 GRIK4 HELQ HIPK2 HR IGF1 KCNA5 KCND2 KCNE1 KCNH7 KCNJ10 KCNK6 KCNMA1 KLF7 KSR1 LEF1 LMO3 LRPPRC MAP4K2 MED10 MFGE8 MISP NAV3 NIF3L1 NUFIP1 NUSAP1 P2RX2 P2RX4 PDE6H PEX19 PIGB PPM1F PPP1R3F PPP2CB PTN RABGAP1 RAMP1 RASGEF1C RBPMS2 RCE1 RGP1 RLIM SACK1D SAMTOR SCN5A SETD7 SH3BP1 SH3PXD2A SH3RF2 SLC10A6 SLC1A2 SLC25A10 SLC25A11 SLC38A3 SLC6A17 SLC6A5 SLF1 SMG5 SMURF1 SOX30 SP3 SPTLC2 STAT6 STRADB SUB1 TAC1 TKFC TKTL2 TNKS TNNC1 TOP2A TRIAP1 TRIM21 ZDHHC16
Column: 12864_2024_10508_MOESM4_ESM.xlsx-Sheet1-Unnamed_124

Genes (136): ADRB3 APOA1 ARG1 ARHGAP9 ARL1 ARL13B ASCC3 ASNS ATP11B ATP13A5 ATP2B4 ATP8B4 AXL BCAS3 BMPR1B BMX BSPRY C1QL2 CA9 CACNG1 CACYBP CASP9 CCNT1 CDH5 CHD1 CHRNA6 CSF1R CYP7A1 CYTH3 DAPK2 DBNL DDR2 DDX25 DES DHX9 DRC8 E2F3 E2F4 EBF4 EGFR EMX1 EPHA2 ERAP1 ESRRB ETV4 ETV6 EXOSC10 F8 FASTK FBXO8 FEV FGD2 FGF10 FIGNL1 FN1 FOXI3 FOXJ3 GABRG2 GATA2 GBP1 GCH1 GCM1 GLRB GRIN2A GSPT1 HELZ HMGA1 IFT74 IGF2 KCNA6 KCND3 KCNE2 KCNH8 KCNJ13 KCNK9 KCNMB1 LAMTOR3 LEF1 LHX2 LMO4 LRRC49 MAP4K3 MED11 MICALL1 MINDY1 MSN NKX2-5 NSF NUP153 OPA1 PDE7A PEX5 PIGP PKP1 PPM1G PPP1R3G PPP2R5A PTTG1 RABGEF1 RAMP2 RASA3 RASGRF1 RC3H1 RHOBTB3 RMND5A SACK1F SCN7A SETDB2 SH3PXD2B SH3RF3 SIPA1 SLC13A5 SLC1A3 SLC25A11 SLC25A22 SLC4A11 SLC6A18 SLC6A6 SMAD2 SNX9 SP2 SP5 SPG7 SPTLC3 STRN TAB1 TAC4 TDG TNNI3 TNXB TOPORS TP53BP1 TPPP TRIM24 URAD ZDHHC17
Column: 12864_2024_10508_MOESM4_ESM.xlsx-Sheet1-Unnamed_125

Genes (136): AEBP1 APOA4 ARG2 ARL1 ARL11 ARL14 ASNS ASS1 ATP11C ATP1A1 ATP2C1 ATP9B BBS10 BCCIP BMPR2 BRAF BTK C1QL3 C3 CAB39 CACNG2 CAD CCNT2 CER1 CHD2 CHRNA7 CTSB CUBN DAPK3 DBF4 DCLRE1B DDX31 DGKA DIAPH1 DLX1 E2F4 E2F5 EFCAB3 EGR1 ELMO2 EMX2 EPHA3 ERAP2 ESRRG ETV5 EVX1 EYA1 FA2H FBXO5 FER FEZF1 FGD1 FGD3 FITM1 FOXJ1 FOXK1 FUNDC2 FYN GABRG3 GATA3 GBP2 GDA GDNF GRIA1 GRIN2B GSPT2 HELZ2 HNRNPU HYAL2 IKZF3 IL10 KCNAB1 KCNE1 KCNE3 KCNJ1 KCNK17 KCNMA1 KCNMB2 LAMTOR5 LHX2 LHX4 LRRK2 MAP4K4 MED12 MITD1 MSRB2 NOTCH2 NVL OPTN OTUD7B PAFAH1B1 PDE7B PEX5L PIGQ PKP2 PPP1CA PPP2R5D PRG4 PZP RADIL RANBP6 RASGRF2 RC3H2 RIC1 RMND5B SCN8A SHMT1 SIAH1 SIPA1L1 SLC16A10 SLC1A4 SLC25A22 SLC26A2 SLC4A9 SLC6A19 SLC6A8 SMAD3 SNAP91 SP3 SPI1 SPOPL SPTSSA STAMBP STRN3 TAL1 TDP1 TPK1 TPM2 TRAIP TRIM24 TRIM25 TRPM4 TUB UROC1 WEE1 ZDHHC19
Column: 12864_2024_10508_MOESM4_ESM.xlsx-Sheet1-Unnamed_126

Genes (136): AFG1L APOA5 ARIH1 ARL11 ARL13A ARL15 ASS1 ATAD2 ATP12A ATP1A2 ATP2C2 ATR BBS12 BCL2 BMX BRAP BTRC C1QTNF1 C5 CAB39L CACNG3 CADPS CDC37 CGA CHD5 CHRNA9 CTSH CYP2R1 DBF4B DCAKD DCN DDX3X DGKB DIAPH2 DLX2 E2F5 E2F6 EFCAB5 EGR3 ELP2 EN1 EPHA4 ERMP1 ESYT2 ETV6 EVX2 EYA2 FADS1 FERMT2 FES FGD2 FGD5 FIGLA FOXJ3 FOXL1 FZR1 GABRP GBP1 GCH1 GEN1 GLRA1 GNG12 GRIA2 GRIN3A GTPBP1 HENMT1 IGF1 IKZF4 IKZF5 IL12B ITIH1 KCNAB2 KCNE2 KCNE4 KCNJ11 KCNK4 KCNMB1 KCNMB3 KRIT1 LAT LHX4 LMX1A LZTS1 MAP4K5 MED12L MME MTSS1 NPM1 OLA1 PDE8A PDZK1 PEX14 PEX7 PHF1 PIGZ PKP4 PPP1CB PPP3CA PTPRB RACK1 RALBP1 RASGRP1 RELA RIMS1 RNF103 RNPS1 SCN9A SIAH2 SIPA1L2 SLC16A3 SLC1A6 SLC26A2 SLC27A1 SLC5A1 SLC6A2 SLC8A1 SMAD5 SMYD1 SNX1 SP5 SPTSSB SQSTM1 SREBF2 STAMBPL1 STRN4 TCL1A TEP1 TPM3 TPMT TRIM11 TRIM37 TSPYL2 TULP3 UROS WEE2 ZDHHC2
Column: 12864_2024_10508_MOESM4_ESM.xlsx-Sheet1-Unnamed_127

Genes (135): AFM APOBEC1 ARL13A ARL13B ARL2 ARMC1 ATAD2 ATAD2B ATP13A1 ATP2A1 ATP4A ATRX BCKDK BCR BRAF BRCA1 BUB1 C1QTNF3 CAB39 CACNG4 CAMK2N1 CARTPT CDK5R1 CHAC1 CHD6 CHRNB3 CTSW DAB2IP DBH DCLK1 DCTN2 DDX42 DGKD DIAPH3 DLX3 E2F6 E2F7 EFCAB7 EHF EMP2 EN2 EPHA5 ESPL1 ESYT3 EVX1 EYA3 EZH2 FADS2 FGD3 FGD6 FGFR1 FLI1 FOXK1 FOXM1 FOXO1 GABRQ GARNL3 GBP2 GEM GGCT GPR37 GRIA3 GSDMD GTF2B GTPBP10 IARS2 IGF2 IL15 ING2 ISL1 JCHAIN KCNB1 KCNE3 KCNE5 KCNJ12 KCNK7 KCNMB2 KCNMB4 LDLRAP1 LMX1A MAP10 MAPK1 MED13L MREG MYH1 NR0B1 ORC1 PDE8B PEF1 PFDN1 PLCD1 PLPP3 PNP POLB PPP3CB PSMD4 PTP4A3 PTX3 RANBP17 RARRES1 RASGRP2 RIMS2 RNF11 RPL24 RXRA SIPA1L3 SLC17A3 SLC1A7 SLC27A1 SLC38A3 SLC5A4 SLC6A20 SLC8A2 SMAD6 SMURF1 SMYD2 SNAP25 SNX10 SPI1 STX16 STX8 TAF1 TBX21 TCL1B TERF1 TPM4 TRIM13 TRIM62 TRPC4AP TSPYL5 TWSG1 UCHL1 UXS1 WRN ZDHHC20
Column: 12864_2024_10508_MOESM4_ESM.xlsx-Sheet1-Unnamed_128

Genes (135): AGAP1 APP ARL13B ARL14 ARL3 ASAH2 ATAD2B ATAD5 ATP13A3 ATP2A3 ATP6V1A AURKB BDNF BLK BRCA2 BRSK2 BUB1B C1QTNF5 CAB39L CACNG5 CAMTA2 CAV1 CDK5R2 CHD7 CHN1 CHRNE CTSZ DAPK3 DCLK2 DCTD DCTN6 DDX43 DGKE DIP2B DLX4 E2F7 E4F1 EFCAB9 ELF1 ENO1 EPHA1 EPHA6 EVX2 EXOC1 EYA4 F10 FADS3 FERD3L FGD5 FGFR2 FKBP1B FOS FOXL1 FOXO3 GABRR1 GCH1 GDI2 GHR GMPS GPSM2 GRIA4 GTF2H2 GTPBP4 HCN1 IFIH1 IFNE IL10 IL16 INSM1 JUN KCNB2 KCNE4 KCNF1 KCNJ15 KCNMB3 KCNN1 KCNN2 LGALS3 LRIF1 LRTM2 MAF MAP1B MAPK10 MED14 MTM1 MYH11 NR1H2 PDE9A PIF1 PIK3R1 PLEKHA3 PLXNB3 POFUT1 PPP3CC PPP4R2 PRNP PSME4 PTPN12 PYGL RANGAP1 RASGRP3 RECK RIMS3 RNF111 RPS13 SCARB1 SLC17A5 SLC20A1 SLC38A3 SLC6A3 SLC6A9 SLC8A3 SMAD7 SMAP2 SMYD3 SNX11 SREBF2 SUMO2 TAF9 TBX3 TERT TGFA TIMP2 TMC1 TOPORS TRIM17 TRIM8 TRIOBP TTLL12 USP20 VEGFA WNK1 XRCC6 XXYLT1 ZDHHC21
Column: 12864_2024_10508_MOESM4_ESM.xlsx-Sheet1-Unnamed_129

Genes (134): ADCY6 ADPRHL1 AGAP3 APTX ARL14 ARL15 ARL4A ASAP1 ATAD5 ATL1 ATP13A5 ATP2B1 ATP6V1B1 AXL BIN1 BLM BRD4 BTAF1 C1GALT1 C1QTNF6 CALHM3 CALML4 CAP2 CCDC88C CDKN1A CHRAC1 CHUK CLCN2 DARS2 DCLK3 DDB1 DDX47 DGKG DLEC1 DMAP1 E4F1 EBF1 EFCC1 ELF3 EOMES EPHA4 EPHA7 EXOC7 F2 FAAH FADS6 FERD3L FEZF1 FGD6 FGFR3 FNIP1 FOSL1 FOXN2 FOXO6 FRMD5 GEM GHRL GLA GLRA1 GNA13 GRB2 GRIK2 GUF1 HCN2 HDAC6 IFNG IGHMBP2 IL12B IL17A ISL1 JUP KCNC1 KCNE5 KCNG1 KCNJ16 KCNMB4 KCNN3 KCNQ4 LYAR MAF MAFA MAP1LC3B MAPK15 MED15 MPO MYH14 MYO10 NR1H4 PDP1 PLA2G4A PMS1 POFUT2 POSTN PPP3R1 PRNP PTPN2 PTPN6 RAB35 RACGAP1 RAP1A RCC1L REG3G RGS2 RIGI RIMS4 RNF113A RPS3 SCTR SLC17A6 SLC20A2 SLC6A4 SLC6A9 SLC8B1 SLC9A5 SMC6 SNX12 SPOUT1 SRGAP1 SYT11 TBX21 TCF21 TGM1 THAP9 TLL1 TMC2 TOM1L1 TRAIP TRIM21 TRIP4 TWF1 UHRF2 USP4 ZCCHC4 ZDHHC22
Column: 12864_2024_10508_MOESM4_ESM.xlsx-Sheet1-Unnamed_130

Genes (131): ADSL AGBL2 AR ARF1 ARL15 ARL2 ARL4C ASAP2 ATL1 ATL2 ATP1A1 ATP2B2 ATP6V1B2 BAG3 BIRC6 BMP2K BRSK2 BTK CAMK2N1 CASC3 CATSPER1 CCK CDKN1B CIART CLCF1 CLCN3 DCLRE1B DCTPP1 DDB2 DDX49 DGKH DHH DLG5 DMBX1 EBF1 EBF2 EFHB ELF4 EPAS1 EPHB1 ERRFI1 F10 F3 FAN1 FEV FGFR4 FIGLA FNIP1 FNIP2 FOSL2 FOXN3 FOXP1 GAB2 GIT1 GLB1 GLRA2 GMPS GNA14 GRID2 GRIK3 HCN3 HERC2 HSPA5 IL15 IL17B INO80 JARID2 KAT2A KCNC2 KCNF1 KCNG2 KCNJ2 KCNN2 KCNN4 KCNS1 MAD2L2 MAFA MAFB MAP1LC3C MAPK3 MED16 MINDY1 MYH15 MYO1E NCAN NR1I2 PDXP PLEKHA8 PMS2 POGLUT1 PPP6C PROM1 PRXL2B PTPN11 PTPN6 RAD23A RAG2 RAP1GAP RCC2 RGL1 RHOH RIN3 RNF115 SAMD4A SEC61A1 SELE SLC1A5 SLC22A1 SLC6A5 SLC9A1 SLC9A8 SMG5 SNX13 SRGAP2 SUV39H1 TANK TBX3 TCF3 TGM2 TLL2 TMEM266 TMEM37 TOP1 TREM2 TRIM11 TRIM24 USP16 UTS2B VCL ZDHHC23 ZNF207
Column: 12864_2024_10508_MOESM4_ESM.xlsx-Sheet1-Unnamed_131

Genes (133): ACADVL AGMAT ALAD ARG1 ARL2 ARL3 ARL4D ASH1L ATL2 ATL3 ATP1A2 ATP2B3 ATP7A BAG4 BLM BMPR1A BRSK1 BSPRY BUB1 CACHD1 CACYBP CAPN3 CASP10 CATSPER2 CCL1 CDKN2D CIC CLCN4 CLIC6 DDR2 DDX50 DGKD DGKI DHX58 DLGAP5 DMRT1 EBF2 EBF3 EFHC1 ELF5 EPHB2 ERBB4 ESR1 F2 F7 FANCM FAR1 FEZF1 FLI1 FLT1 FOXB1 FOXN4 FOXP2 FRY GAPVD1 GATA6 GIT2 GLCE GLRA3 GNA13 GNA15 GRIK4 GTF2F1 HCN4 HHIP HSPA8 IL16 IL17D ISG20 JDP2 KAT2B KCNC3 KCNG1 KCNG3 KCNJ3 KCNN3 KCNQ1 KCNS2 MAFB MAFF MAGI1 MAP1S MAPK4 MDFIC MED17 MYH2 MYO1G NR4A2 OTUB1 PCOLCE PFKFB1 PLTP POMGNT2 PPTC7 PSEN1 PSMC1 PTPN7 RACK1 RAG2 RAPGEF4 REEP1 RGL2 RINL RNF123 RNF34 ROCK1 SCAF8 SELL SLC22A11 SLC22A6 SLC40A1 SLC6A6 SLC9A2 SNX14 SNX9 STXBP5 SUV39H2 TCF21 TCFL5 TCP1 TGM3 TMEM37 TOP1MT TPCN2 TRABD2B TRIB1 TRIM13 TRIM25 USP3 VGLL2 VIL1 VPS35 ZDHHC24
Column: 12864_2024_10508_MOESM4_ESM.xlsx-Sheet1-Unnamed_132

Genes (131): ACOT12 AGMO ARG2 ARL3 ARL4A ARL5A ASPA ATL3 ATM ATP2A1 ATP2B4 ATP7B BBS10 BMI1 BMPR1B BST1 BUB1B CAD CALML4 CASP3 CASP8 CATSPER3 CCL11 CIB1 CLCN5 CLOCK CLTC DCPH1 DDX3X DDX52 DGKA DGKK DMD DMRT2 DNAI4 DNM1L EBF3 EBF4 EFHD1 ELK3 EPHB3 ERG EXOC2 F3 F9 FASN FAXDC2 FIGLA FLT3 FOS FOXB2 FOXO1 FOXP3 FST GARNL3 GCH1 GLIPR2 GM2A GNA14 GNAI1 GRIN2A GUSB HIF1AN HSPA9 HTR3A IL17A IL18 ISG20L2 JMJD1C KAT5 KCNC4 KCNG2 KCNG4 KCNJ4 KCNN4 KCNQ3 MAFF MAGI2 MAP2 MAPK6 MECOM MED12 MED18 MYH7 MYOF NR4A3 OTUD7B PFKFB2 PGLYRP1 PNPLA3 POMT1 PSMC2 PSPH PTK7 PTPRH RAD50 RAPGEF6 REEP2 RGP1 RNF128 RNF152 RPS15 RRP8 SECISBP2 SELP SLC22A2 SLC22A8 SLC6A8 SLC9A3 SLC9A5 SNX15 SNX3 SORL1 SPOPL STXBP5L SUZ12 TCF3 TFAP2C TGM5 TMBIM6 TOP2A TPCN1 TRHDE TRIM17 TRIM37 TSPOAP1 USP49 VILL WBP2 WDR81 ZDHHC3
Column: 12864_2024_10508_MOESM4_ESM.xlsx-Sheet1-Unnamed_133

Genes (134): AGO2 APLP1 ARIH1 ARL4A ARL4C ARL5B ASTL ATM ATP10A ATP2A3 ATP2C1 ATP8A1 AZIN2 BBS12 BMP10 BMPR2 BTK CALCOCO2 CAMK1D CASS4 CAST CCDC51 CCL14 CIB2 CLCN6 CLSPN CNOT9 CNPPD1 DDX53 DERL1 DGKB DGKZ DMRT3 DMTN DNAJC21 DNTTIP1 EBF4 EFHD2 EGR1 ELL2 EPHB4 ESR1 EZR FABP1 FAP FBP1 FDX1 FLI1 FLT4 FOSL1 FOXC1 FOXO3 FOXP4 FURIN GBF1 GCN1 GLRB GNA15 GNAI3 GNAQ GOLGA5 GRIN2B HCLS1 HNF4G HTR3B IFIH1 IGF1 IL17B IL19 JMJD6 JUN KAT6B KCND1 KCNG3 KCNH1 KCNJ5 KCNQ1 KCNQ5 MAGI3 MAP4 MAPK7 MECOM MED16 MED24 MEF2A MYH7B NCF1 NRIP1 PFKFB3 PGLYRP3 PIGK POMT2 PPIB PSMC6 PTEN PTN RASA1 REEP3 RETREG1 RIC1 RNF13 RNF41 RNGTT RPS6KA1 SECISBP2L SFTPA1 SLC22A3 SLC23A3 SLC7A5 SLC9A4 SLC9A8 SNX16 SPRTN SQSTM1 SRP54 SYDE1 SYT5 TARBP1 TCFL5 TFEC TGM6 TNFRSF1B TOP2B TPCN2 TRIM21 TRIM4 USP51 VASH1 VDAC3 WDR1 WDR77 WDR91 WNT1 ZDHHC5
Column: 12864_2024_10508_MOESM4_ESM.xlsx-Sheet1-Unnamed_134

Genes (133): AGPS ARL4C ARL4D ARL6 ARMC1 ASTN2 ATP10A ATP10B ATP2B1 ATP2C2 ATP8B1 BCKDK BMP15 BMX BTRC CACHD1 CACNA1G CAMK1G CAMK2A CAT CAV1 CCL16 CDH17 CIB3 CLCN7 CNRIP1 COG5 CSAD DDX54 DET1 DGKD DGKQ DGUOK DMRTA1 DNAL1 DNMT1 DPP4 EGF EGR1 EGR3 EMX1 EPHB6 ESR2 FABP2 FAF1 FGL2 FIG4 FMO4 FOS FOSL2 FOXD1 FOXO6 FOXQ1 FRK GAPVD1 GCSAM GDI2 GNAI1 GNAL GNB5 GPD1L GRIA1 GRIN3A HDAC1 HRG HVCN1 IFT27 IGF2 IL17D IL1A KAT2A KAT8 KCND2 KCNG4 KCNH2 KCNJ6 KCNMB3 KCNQ3 KCNS3 MAP2K2 MAP6 MAPK8 MED17 MED26 MEF2A MEF2B MYH9 NCF4 NSD1 PFKFB4 PPAT PPIC PTP4A1 PTPN11 RAD50 RASGRP3 REEP4 REG4 RETREG2 RIN2 RNF130 ROCK1 RPAP2 RPS6KA3 SCRN2 SERBP1 SFTPD SLC23A1 SLC25A10 SLC7A8 SLC9A6 SNX17 SRP68 STAM TAGAP TECPR1 TFAP2C TFB1M TGIF1 TGM7 TNIP2 TOP3A TRAF1 TRIM24 TRIM41 TSPOAP1 VASH2 VRK1 WNT10A WNT11 WWC1 XIRP2 ZDHHC7
Column: 12864_2024_10508_MOESM4_ESM.xlsx-Sheet1-Unnamed_135

Genes (133): AGRN ARL4D ARL5A ARL8B ASAH2 ASXL1 ATP10B ATP10D ATP2B2 ATP4A ATP8B2 BDH2 BMP2 BRAF BSPH1 BUB1 CACNB3 CAD CAMK2A CAMK2B CAV1 CCDC88C CCL17 CDKN2A CFTR CLCNKA CNTFR COMT CYP17A1 DDX55 DGKE DHX9 DMRTA2 DNM1 DNPEP DOLK DPY30 EGFL6 EGR3 EHF EMX2 ERBB2 ESRRG FABP4 FMO5 FOSL1 FOXA2 FOXD2 FOXP1 FRA10AC1 FYN GABPA GAS6 GBF1 GDF3 GIT1 GNAI3 GNAO1 GPIHBP1 GREM1 GRIA2 HCN1 HES1 IDE IGHMBP2 IGSF1 IL18 IL20 ITGAV KAT2B KCND3 KCNH1 KCNH3 KCNJ8 KCNQ5 KCNU1 KDM1A KHNYN MAP6D1 MAPK8IP1 MAPK9 MED24 MED27 MEF2B MEF2C MYL4 NF1 PHLPP1 POU2AF3 PPID PRTFDC1 PTP4A2 PTPRB RASSF5 RECQL5 RETREG3 RIN3 RMDN1 RNF135 ROCK2 RPTOR SACK1B SENP3 SF3B6 SGSH SI SLC23A2 SLC25A11 SLC8A1 SLC9A7 SNX18 SSTR2 SSU72 STAT1 TBC1D1 TFB2M TFEC THAP1 TMEM68 TOP3B TRAF4 TRIM25 TRIM55 TULP1 UBQLN3 VDAC3 WDR5 WNT16 WWOX XPNPEP1 YWHAB ZDHHC9 ZNF185
Column: 12864_2024_10508_MOESM4_ESM.xlsx-Sheet1-Unnamed_136

Genes (133): ABHD5 ACTN3 AGTPBP1 ARL5A ARL5B ARL9 ASAP1 ASXL2 ATP10D ATP11B ATP2B3 ATP6V1A ATP8B3 BCL10 BLK BMP2K BRSK2 BUB1B CACNA1G CACNG6 CAMK1D CAMK2B CAP2 CAV2 CCL19 CCNA1 CHP1 CLIC4 COL16A1 COLEC11 CYP1A2 DDX56 DGKG DHTKD1 DMRTB1 DMTN DNM3 DPF1 DPYD DSTYK EGFLAM EHF ELF1 EN1 ENDOG ERBB3 ETS1 FABP5 FOSL2 FOXB1 FOXD3 FOXP2 FTO FURIN G6PC3 GAK GATA2 GCKR GDNF GIT2 GNAL GNAS GPRC5A GPRC5B GRHL1 GRIA3 HCN2 HEYL IFIH1 IL10 IL19 IL22 INO80 ITPR1 KAT5 KCNE1 KCNH2 KCNH5 KCNJ9 KCNS3 KCNV1 KDM3A LACTB2 MAP9 MAPK8IP3 MAPKAPK2 MED31 MEF2A MEF2C MEF2D MYO10 NME4 PADI2 PHLPP2 PPIE PTPA PTPRD PYGL RBSN RFC1 RINL RMDN2 RNF138 RPH3A RPTOR RTKN SACK1C SHMT1 SLC24A1 SLC25A22 SLC2A8 SLC8A2 SLC9A9 SNX19 SSTR3 STAB1 STX8 TBC1D12 TGIF1 TGS1 TIMM50 TRAF5 TRIM37 TRIM56 TRPS1 TTF2 UBQLNL USP15 WDTC1 WNT2 WWTR1 XPNPEP2 YKT6
Column: 12864_2024_10508_MOESM4_ESM.xlsx-Sheet1-Unnamed_137

Genes (131): ABHD8 ACTN4 AGXT2 ARL5B ARL6 ASAP2 ASCC3 ASXL3 ATP11B ATP11C ATP2B4 ATP6V1B1 ATP8B4 BLM BMP3 BTAF1 BYSL C1GALT1 CACNB3 CAMK1G CAMK2D CARNMT1 CAVIN2 CCL2 CCNB1 CHRNA1 CLIC1 CLIC5 COL2A1 CREB1 DGKH DMTF1 DNAJC2 DPF3 DPYSL2 DRAP1 DRC11 DYRK1A ECM2 EHD1 ELF1 ELF3 EN2 ENO2 ERBB4 ETS2 FABP6 FOXA2 FOXB2 FOXE1 FOXP3 FXN GALNS GATA3 GGT1 GNAO1 GNAQ GNAT3 GPC3 GPRC5C GRB14 GRHPR GRIA4 GRK2 HCN3 HEXIM2 HIF1A IKZF4 IL12B IL1A IL24 ITPR2 KCNE2 KCNH3 KCNH6 KCNK1 KCNU1 KCNV2 KDM1A KDM4C LARS2 MAPKAP1 MAPRE1 MARK1 MED7 MEF2C MEF2D MEIS1 MYO16 NR5A1 PAGR1 PHOSPHO1 PPIF PTPDC1 PTPRF QPRT RCC2 RFC2 RIGI RMDN3 RNF139 RPH3AL RPS6 RXRG SACK1D SCG5 SLC24A2 SLC26A2 SLC4A1AP SLC8A3 SLC9B2 SNX2 SUMO2 TBC1D13 TGFB2 TGFBR3L THAP1 THUMPD2 TRIB1 TRIM4 TRIM58 UHRF1 UPF1 USP18 VAX1 VCAN WNT2B XPC XPNPEP3 YEATS2 ZDHHC1
Column: 12864_2024_10508_MOESM4_ESM.xlsx-Sheet1-Unnamed_138

Paper: PMC11167949 (part 7 of 24)
